Paper: PMC3690520
Source: Rummagene, which extracts columns of genes from supplementary tables. Genes are given as human symbols even where the study used another organism, and not in the table's order.

Column: v1.xml-Table_1-Ubiquitin_Ligases
Genes (6): ITCH COPS8 NEDD4 STUB1 TRAF2 TRAF6
